Paper: PMC9745484 (part 8 of 24)
Source: Rummagene, which extracts columns of genes from supplementary tables. Genes are given as human symbols even where the study used another organism, and not in the table's order.

Column: JCSM-13-3106-s001.xlsx-Sheet1-cluster_4
Caption: and DLK1 and inhibitors of cell cycle (CDKN1C) implicating a satellite‐like cell population (Table **S2**)  Table S2. Enrichment of snSeq clusters  Click here for additional data file
Genes (2084): A1BG, A2M, AAGAB, AASS, AATF, ABAT, ABCA1, ABCA8, ABCA9, ABCD4, ABCG1, ABHD16A, ABHD3, ABI3BP, ABLIM1, ABLIM2, ABLIM3, ACAN, ACMSD, ACOT11, ACOT8, ACSF2, ACSM6, ACTA2, ACTB, ACTC1, ACTG1, ACTN2, ACTN4, ACTR10, ACTR3, ACVR2A, ACVR2B, ADAM10, ADAM12, ADAMTS10, ADAMTS16, ADAMTS2, ADAMTS20, ADAMTS4, ADAMTS5, ADAMTS9, ADAMTSL1, ADAMTSL3, ADAR, ADARB1, ADARB2, ADCY2, ADCY6, ADCY8, ADGRA2, ADGRB3, ADGRL3, ADGRV1, ADPRM, AFAP1L1, AFAP1L2, AFDN, AFF2, AFG3L2, AFMID, AGAP4, AGBL1, AGBL3, AGBL4, AGO2, AGPAT5, AHI1, AHNAK2, AIDA, AIM2, AKAP12, AKAP6, AKNA, AKR1A1, AKR1C1, AKR1C2, AKTIP, ALCAM, ALDH1L2, ALKBH1, ALPK1, ALPK2, ALPK3, AMBRA1, AMOTL1, AMOTL2, ANAPC4, ANGPTL4, ANK1, ANK3, ANKHD1, ANKRD11, ANKRD13A, ANKRD16, ANKRD27, ANKRD28, ANKRD36C, ANKRD44, ANKRD50, ANKS1A, ANKS1B, ANLN, ANO1, ANO10, ANOS1, ANTXR2, ANXA6, AP1S2, AP2A2, AP2B1, APBA2, APCDD1L, APOE, APOL2, ARAP3, ARHGAP18, ARHGAP20, ARHGAP26, ARHGAP33, ARHGAP39, ARHGAP42, ARHGEF12, ARHGEF17, ARHGEF4, ARHGEF40, ARL4A, ARL6, ARMC9, ARPP21, ARSJ, ASB18, ASB5, ASIC2, ASIP, ASL, ASPM, ASRGL1, ASS1, ASTN1, ASXL1, ASXL3, ATAD1, ATAD2, ATAT1, ATF2, ATF5, ATF6B, ATF7IP, ATG4C, ATP10A, ATP1A2, ATP2A1, ATP2A2, ATP2B1, ATP6V0A1, ATP8A2, ATP8B2, ATRNL1, ATXN1, AVIL, AZIN2, B3GALT2, B3GLCT, B4GALNT3, BAALC, BANP, BARD1, BAZ1A, BAZ2B, BBS5, BBS9, BCAM, BCAR3, BCKDHB, BCL11A, BCL11B, BCL2L11, BCL7A, BEST3, BEX2, BHLHE41, BHMT2, BICC1, BICD1, BICDL1, BLCAP, BLM, BLOC1S5, BLTP3B, BMERB1, BMP1, BMP2, BMP5, BMP7, BMPER, BMPR1B, BNC2, BOC, BRCC3, BRD7, BRINP3, BRIP1, BRWD3, BTBD1, BTBD19, BTG2, BTN3A1, BTN3A3, BUB1B, C1orf54, C21orf58, C6, C7, C9orf72, CA10, CA11, CA9, CACNA1C, CACNA1D, CACNA1E, CACNA1S, CACNA2D1, CACNB1, CACNG4, CADM1, CADM2, CALCRL, CALN1, CALU, CAMTA1, CAND2, CAP2, CASQ2, CASZ1, CAV3, CAVIN4, CBFB, CBY1, CC2D2B, CCBE1, CCDC141, CCDC200, CCDC30, CCDC7, CCDC80, CCDC82, CCDC88A, CCDC88C, CCN1, CCN2, CCNL2, CCSER1, CCT6B, CD22, CD24, CD36, CD37, CD47, CD58, CD96, CDC14B, CDC25C, CDC42BPB, CDC42EP3, CDH10, CDH11, CDH12, CDH13, CDH15, CDH23, CDH4, CDHR3, CDK1, CDK10, CDK14, CDK17, CDK5RAP2, CDON, CDSN, CECR2, CELF2, CELF4, CELSR1, CENPE, CENPF, CENPI, CENPK, CENPO, CENPU, CENPV, CEP128, CEP152, CEP170, CEP20, CEP76, CEP78, CEPT1, CFAP36, CFAP96, CFH, CFL2, CGAS, CHD3, CHD7, CHL1, CHN1, CHODL, CHRM3, CHRNA1, CHRNB1, CHRND, CHRNG, CHSY3, CHTF18, CIBAR1, CIT, CIZ1, CKB, CKLF, CLASP2, CLCN5, CLDN18, CLEC11A, CLIC2, CLIP2, CLMN, CLSPN, CLSTN2, CLTCL1, CMAS, CMIP, CMTM4, CNKSR2, CNKSR3, CNMD, CNN2, CNN3, CNNM2, CNOT12, CNR1, CNTN4, CNTN5, CNTNAP2, CNTNAP5, COBL, COBLL1, COG3, COG7, COL10A1, COL11A1, COL11A2, COL12A1, COL13A1, COL14A1, COL15A1, COL16A1, COL18A1, COL19A1, COL1A1, COL1A2, COL22A1, COL23A1, COL24A1, COL25A1, COL26A1, COL27A1, COL2A1, COL3A1, COL4A2, COL4A5, COL5A1, COL5A2, COL5A3, COL6A1, COL6A2, COL6A3, COL9A1, COL9A2, COL9A3, COLGALT2, COPA, COPG2, COPZ2, COQ8A, CORO1C, CORO2B, COTL1, COX18, COX6A1, COX7C, CPA6, CPEB2, CPEB3, CPED1, CPT1C, CPXM1, CREB3L1, CREBZF, CRIM1, CRISPLD1, CRMP1, CRTC1, CRYL1, CSGALNACT1, CSMD1, CSMD2, CSNK1G3, CSRP2, CTBS, CTHRC1, CTIF, CTNNA2, CTNND2, CTNS, CTTNBP2, CUX1, CXADR, CXXC4, CYP1B1, CYP27C1, CYP7B1, CYRIB, CYYR1, DAAM1, DACH1, DACH2, DAG1, DAPK1, DAPK2, DBF4B, DBT, DCAF1, DCAF16, DCC, DCHS2, DCLK2, DCN, DCUN1D1, DCX, DDR2, DDX11, DDX3Y, DENND2C, DENND5B, DEPDC1B, DEPTOR, DES, DEUP1, DFFA, DIAPH1, DIAPH2, DIAPH3, DIPK2A, DIS3L, DISP1, DKK2, DLAT, DLC1, DLEU7, DLG2, DLG3, DLGAP1, DLGAP5, DMD, DMGDH, DNA2, DNAAF10, DNAAF9, DNAH17, DNAI3, DNAJC11, DNER, DNM1, DNM3, DOCK2, DOCK3, DOCK4, DOCK9, DOK6, DOP1B, DPF3, DPH5, DPP10, DPP6, DPP8, DPT, DPY19L2, DPYD, DPYSL2, DPYSL5, DRC11, DSCAM, DST, DTL, DTNA, DTNB, DTWD1, DTX3, DTX4, DVL3, DYNC1I1, DYSF, E2F5, E2F7, EBAG9, EBF3, ECHDC1, ECHDC2, ECT2, EDEM1, EDIL3, EDNRA, EDNRB, EEF1A1, EEF1G, EEIG2, EFCAB14, EFNA5, EGF, EGFR, EGR1, EHBP1L1, EIF2AK4, EIF4G3, ELAPOR2, ELAVL2, ELAVL3, ELAVL4, ELF2, ELF4, ELMO2, ELN, ELOB, ELOVL2, EMC10, EML5, EMP1, EMSY, ENC1, ENO3, ENOX1, ENPP2, ENSA, ENTPD7, ENTR1, ENTREP1, EP400, EPB41L2, EPB41L3, EPB41L4A, EPHA3, EPHA7, EPHB2, EPS8, EPSTI1, EPYC, ERBB3, ERBB4, ERC2, ERCC6, ESR2, ESRRG, ETS1, ETV1, EVL, EXD2, EXPH5, EXTL3, EYA2, EYA3, EYA4, EYS, EZH2, EZR, FADS2, FAM107B, FAM110B, FAM114A1, FAM114A2, FAM131A, FAM13C, FAM169A, FAM171B, FAM177A1, FAM184A, FANCD2, FANCI, FAP, FARP2, FAT3, FAT4, FAU, FBH1, FBLIM1, FBLN1, FBN1, FBN3, FBXL13, FBXL14, FBXL2, FBXO10, FBXO32, FBXO42, FBXW7, FEZ2, FGD1, FGD4, FGF11, FGF12, FGF13, FGF14, FGF18, FGF9, FGFR2, FGFR4, FHIP1A, FHL5, FHOD3, FIGN, FILIP1, FIRRM, FKBP10, FKRP, FLRT1, FLYWCH1, FMN1, FMR1, FN1, FNBP1, FNBP1L, FNBP4, FNDC1, FNDC3B, FNDC5, FOS, FOSB, FOXJ3, FOXN2, FOXN3, FOXO1, FOXP1, FOXP2, FREM2, FREM3, FRMD3, FRMD4B, FRMD5, FRMPD1, FRY, FSD1L, FSIP1, FST, FSTL3, FSTL4, FSTL5, FUS, FUT9, FXR1, FZD3, GAB2, GABBR2, GABRA2, GABRB3, GABRE, GABRG3, GALNT10, GALNT17, GALNT18, GALNT2, GALNTL6, GAP43, GAPDH, GARS1, GAS6, GAS7, GASK1A, GATA6, GCNT1, GDAP1, GEMIN8, GEN1, GFPT1, GFRA1, GGNBP2, GLCE, GLI2, GLRA2, GLRB, GLT8D2, GNAO1, GNB4, GNL3L, GOLGA3, GOLGA8B, GOSR1, GPATCH2L, GPC1, GPC3, GPC4, GPC5, GPHRB, GPM6A, GPM6B, GPRC5B, GPT2, GPX4, GPX8, GRAMD1B, GREB1, GREM2, GRIA1, GRIA4, GRID1, GRID2, GRIK2, GRIK3, GRIK4, GRIK5, GRIN2B, GRIN2D, GRIP2, GRK5, GRM3, GRM5, GRM7, GRM8, GSG1L, GSN, GSTM2, GTF2IRD1, GTSE1, GXYLT2, H2AZ1, H3-3A, H4C3, HABP4, HACD1, HAPLN1, HAS2, HAUS4, HDAC4, HDAC9, HDGFL3, HECW1, HEG1, HELLS, HELQ, HERPUD1, HES1, HES6, HFM1, HGF, HHIP, HIF3A, HINT1, HIP1R, HIPK4, HMCN1, HMGA2, HMGB2, HMGN4, HNRNPC, HOXA9, HOXB2, HP1BP3, HPSE2, HRH1, HS3ST4, HS3ST5, HS6ST2, HS6ST3, HSD17B11, HSP90AA1, HSP90AB1, HSPB1, HSPB3, HSPE1, HSPH1, HTRA1, HUNK, IAH1, ID1, ID3, IDH1, IDI1, IFFO1, IFI16, IFI44, IFI44L, IFT140, IFT20, IFT43, IFT46, IGF1, IGF1R, IGF2BP3, IGF2R, IGFBP2, IGFBP4, IGFN1, IGSF1, IGSF10, IGSF11, IL1RAPL1, IL1RAPL2, IMPA2, IMPACT, INO80D, INPP4B, INTS1, INTS4, INTS6L, INTS8, IQCJ-SCHIP1, ITGA10, ITGA7, ITGA8, ITGAV, ITGB6, ITGB8, ITIH5, ITM2A, ITPR2, IVD, JADE3, JAM3, JARID2, JCAD, JPH1, JPH2, JPT1, JUN, JUNB, KALRN, KANK1, KANK4, KATNBL1, KAZN, KCNB2, KCND2, KCND3, KCNE4, KCNG1, KCNH1, KCNH5, KCNH7, KCNH8, KCNJ6, KCNMA1, KCNMB2, KCNMB4, KCNN2, KCNN3, KCNQ5, KCTD8, KDM3B, KDM6A, KHDRBS1, KHDRBS2, KHDRBS3, KIAA0232, KIAA0753, KIAA1217, KIAA1549, KIAA1549L, KIAA1755, KIF11, KIF13B, KIF14, KIF15, KIF18A, KIF18B, KIF1B, KIF20B, KIF21A, KIF23, KIF24, KIF2C, KIF3C, KIF4A, KIFC3, KIN, KIRREL3, KIT, KLC1, KLF5, KLF6, KLHDC2, KLHDC8A, KLHL12, KLHL13, KLHL14, KLHL29, KLHL3, KLHL31, KLHL41, KLRK1, KMT5B, KNL1, KPNA2, KPNB1, KREMEN1, KREMEN2, KY, L3MBTL4, LAMA1, LAMA2, LAMA4, LAMA5, LAMC3, LAP3, LARS1, LASP1, LBH, LCORL, LDB2, LDB3, LDHA, LDLR, LDLRAD4, LEF1, LEMD1, LENG8, LEPROT, LHFPL2, LHFPL3, LIFR, LIMA1, LIMCH1, LIMD1, LIN28B, LIN9, LINC02798, LIPG, LMCD1, LMNB1, LMO7, LMOD3, LNX2, LOXL2, LOXL3, LPAR1, LPAR2, LRIG3, LRMDA, LRP1, LRP1B, LRP4, LRP5, LRP8, LRRC17, LRRC39, LRRC8B, LRRFIP1, LRRK2, LRRN2, LRRN3, LRRTM3, LRRTM4, LSS, LTBP3, LTBP4, LURAP1L, LUZP2, LYPD6, LYPD6B, LZTS1, MACROD1, MACROD2, MAGI1, MAGI3, MALRD1, MAML2, MAML3, MAMLD1, MAMSTR, MAN1A1, MAP1LC3C, MAP2, MAP2K4, MAP3K12, MAP3K14, MAP3K5, MAP4, MAPK1, MAPK10, MAPK4, MAPK8IP3, MAPT, MARCHF1, MARCHF3, MARCHF7, MARK1, MATN2, MBNL2, MBOAT2, MBP, MBTPS1, MBTPS2, MCCC2, MCEE, MCF2L, MCM7, MCTP1, MCTP2, MCU, MDC1, MDFIC, MDGA1, ME3, MEAK7, MECOM, MED13, MEF2C, MEGF10, MEIS1, MELK, MEOX2, MET, METTL3, MFAP4, MFHAS1, MGAT4A, MGAT4C, MGME1, MGP, MGST1, MICAL1, MICAL3, MICALL1, MID1, MIER1, MIF, MISFA, MITD1, MITF, MKI67, MKRN3, MKX, MLF1, MLIP, MMP14, MMP16, MNMIP1, MOB1B, MON1B, MORC4, MPP7, MPPED2, MPRIP, MRC2, MRE11, MRFAP1, MRI1, MRLN, MROH8, MROH9, MRPS31, MSI2, MSL3, MSN, MSR1, MTBP, MTCH2, MTCL1, MTCL3, MTERF1, MTFR1, MTHFR, MTMR1, MTMR12, MTMR2, MTMR9, MTREX, MTSS1, MTUS1, MTUS2, MUSK, MVB12B, MVP, MXRA8, MYADM, MYBPC1, MYBPH, MYH15, MYH3, MYH8, MYL1, MYL11, MYL4, MYL6B, MYLK4, MYO10, MYO15B, MYO16, MYO18A, MYO18B, MYO1B, MYO5A, MYO5C, MYO6, MYOF, MYOG, MYOM1, MYOM2, MYOM3, MYOT, MYOZ2, MYOZ3, MYPN, MYT1L, N4BP1, NAA11, NAA35, NAALADL2, NACA, NALF1, NAV2, NAV3, NBEAL1, NCALD, NCAM1, NCAPD2, NCAPG, NCAPG2, NCKAP1, NCKAP5, NCKAP5L, NDC80, NDST3, NDST4, NDUFA10, NDUFA13, NDUFB9, NEB, NEDD4L, NEFM, NEGR1, NELL1, NELL2, NES, NETO2, NFASC, NFIA, NFIX, NFKBIZ, NHS, NHSL2, NIBAN1, NID2, NIPAL2, NKAIN1, NKAIN2, NKAIN3, NKAIN4, NKD1, NLGN1, NLGN4X, NMD3, NME3, NMNAT1, NNAT, NOL4, NOPCHAP1, NOSTRIN, NOTCH1, NOTCH3, NPAS2, NPAS3, NPC1, NPNT, NR2F2, NR3C1, NR6A1, NRBP2, NRCAM, NREP, NRG1, NRK, NRP1, NRXN1, NRXN3, NSD2, NSL1, NT5C, NTF3, NTN1, NTN4, NTNG1, NTRK2, NTRK3, NUAK1, NUB1, NUCB2, NUDCD1, NUDT5, NUMBL, NUP210L, NUP58, NUSAP1, NXPH1, NXPH2, OAF, OBSCN, OCA2, ODAD2, ODC1, OFD1, OGFRL1, OGT, OLFM2, ONECUT2, OPN1SW, OPTN, ORAI2, ORC2, OSBP, OSBPL3, OTUD7A, OVOL2, P2RY14, P3H2, P4HA2, PACSIN2, PAFAH1B3, PAG1, PAK2, PAK5, PALB2, PALM2AKAP2, PALMD, PAMR1, PANK1, PAPPA2, PAPSS1, PARD3B, PARM1, PARP4, PARPBP, PAX2, PAX3, PAX7, PAXBP1, PBX3, PBX4, PC, PCDH10, PCDH11X, PCDH11Y, PCDH15, PCDH17, PCDH9, PCDHGA10, PCLO, PCM1, PCTP, PDE10A, PDE1C, PDE3B, PDE4A, PDE4B, PDE4D, PDE4DIP, PDE5A, PDE7A, PDE7B, PDGFC, PDGFRB, PDGFRL, PDIA5, PDLIM3, PDLIM5, PDZRN3, PDZRN4, PEG10, PENK, PER1, PEX10, PEX26, PEX3, PEX5L, PGAP1, PGBD5, PGCKA1, PGM1, PGM3, PGS1, PHACTR3, PHC1, PHC2, PHEX, PHF21B, PHKA2, PHLDB1, PHLDB2, PHLPP1, PHTF1, PHYHIPL, PI15, PI4K2A, PIAS2, PIEZO2, PIK3C2B, PIK3C2G, PIK3CA, PIK3R1, PIK3R3, PIP5K1A, PITX2, PKDCC, PKHD1, PKIA, PLA2G4A, PLAC1, PLAC9, PLAT, PLCE1, PLCH1, PLCL1, PLD1, PLEKHA4, PLEKHA5, PLEKHA7, PLEKHG4B, PLEKHH1, PLEKHH2, PLK2, PLPP3, PLPPR1, PLS3, PLXDC2, PLXNA2, PLXNA3, PLXNB1, PLXNB2, PMEPA1, PNN, POGZ, POLD3, POLE2, POLQ, POLR3E, POM121, POMT1, POPDC1, POSTN, POU6F2, PPARG, PPARGC1A, PPDPF, PPM1L, PPP1R14B, PPP1R14C, PPP1R15A, PPP2R2B, PPP2R5E, PPP3CC, PPP4R1, PRAG1, PRC1, PRDM16, PRDX2, PRELID3A, PREX1, PREX2, PRICKLE1, PRKAA2, PRKAG2, PRKAR1B, PRKAR2B, PRKCB, PRKCE, PRKCH, PRKRA, PRKRIP1, PRKX, PRLR, PRMT7, PRMT9, PROCR, PROM1, PROS1, PROX1, PRPSAP2, PRR3, PRRX1, PRSS23, PRUNE2, PSME4, PSORS1C1, PTCH2, PTCHD4, PTGIR, PTGIS, PTMA, PTPRD, PTPRJ, PTPRN2, PTPRO, PTPRT, PTPRZ1, PTS, PTTG1IP, PUM1, PUM2, PUS7, PXN, PXYLP1, PYGB, PZP, QKI, RAB23, RAB26, RAB3C, RAB3IP, RAB5B, RAB7A, RACGAP1, RAD51AP1, RAD51B, RAD9A, RAI1, RALGDS, RALGPS2, RAN, RAP1B, RAPGEF1, RAPGEF5, RAPSN, RARRES2, RASGEF1B, RASGRP1, RASL12, RASSF2, RASSF3, RASSF4, RASSF8, RASSF9, RBCK1, RBFOX1, RBFOX3, RBM12B, RBM20, RBM24, RBM39, RBM4, RBMS1, RBMS2, RBMS3, RBPJ, RCAN2, RCC1, RCN3, RDH11, REEP1, RELL1, REPS1, RERE, RERG, RERGL, RESF1, RFNG, RFTN2, RFX4, RGMA, RGS12, RGS6, RGS7, RHBDL3, RHOT1, RIF1, RIMS1, RIPOR2, RMDN2, RND3, RNF103, RNF115, RNF130, RNF144A, RNF144B, RNF150, RNF157, RNF212, RNF212B, RNF24, RNF44, RNFT2, ROR1, ROR2, RPE, RPIA, RPL10A, RPL11, RPL13A, RPL14, RPL15, RPL17, RPL18, RPL18A, RPL19, RPL21, RPL23, RPL23A, RPL24, RPL27, RPL28, RPL29, RPL3, RPL32, RPL34, RPL35, RPL35A, RPL37, RPL37A, RPL38, RPL39, RPL5, RPL7A, RPL8, RPL9, RPLP1, RPLP2, RPRD2, RPS10, RPS11, RPS12, RPS14, RPS15, RPS15A, RPS16, RPS17, RPS18, RPS19, RPS2, RPS20, RPS21, RPS23, RPS27, RPS27A, RPS28, RPS29, RPS3, RPS3A, RPS4X, RPS5, RPS6, RPS6KA2, RPS6KA5, RPS7, RPS9, RPSA, RRAGD, RRBP1, RREB1, RRM2, RSAD2, RSBN1L, RTKN, RTKN2, RTN1, RTN4, RUFY2, RUFY3, RUNX1, RWDD3, RYR1, RYR2, SACS, SALL3, SAMD11, SAMD12, SAMD3, SAMD4A, SAXO1, SCAMP2, SCAMP4, SCARB2, SCD5, SCML1, SCN1A, SCN3A, SCN3B, SCN8A, SCN9A, SCRIB, SCUBE2, SDAD1, SDC2, SEC16B, SEC22B, SEC24D, SEC31A, SELENOW, SEMA3A, SEMA3C, SEMA3D, SEMA3E, SEMA5B, SEMA6A, SEMA6D, SENP2, SEPTIN1, SEPTIN4, SERPINE2, SERPINI1, SETDB2, SFMBT1, SFMBT2, SFRP1, SFRP2, SFRP4, SGCA, SGCZ, SGPL1, SH3BP2, SH3BP4, SH3PXD2B, SH3RF1, SH3RF3, SHANK2, SHC3, SHFL, SHISA6, SHISA9, SHOC2, SHROOM2, SIM1, SINHCAF, SIPA1L2, SIRT3, SKIC8, SKIL, SKP2, SLAIN1, SLC12A2, SLC12A7, SLC16A10, SLC16A9, SLC1A2, SLC1A3, SLC22A23, SLC23A2, SLC24A2, SLC24A3, SLC25A17, SLC25A3, SLC25A6, SLC29A2, SLC2A1, SLC2A9, SLC35A1, SLC35A5, SLC35B3, SLC35E2B, SLC35E3, SLC35F1, SLC35F3, SLC35F4, SLC37A3, SLC38A1, SLC39A11, SLC41A2, SLC44A2, SLC44A5, SLC4A10, SLC4A4, SLC51B, SLC60A2, SLC6A1, SLC6A6, SLC71A2, SLC7A11, SLC8A3, SLC9C1, SLC9D1, SLCO5A1, SLFN11, SLIT1, SLIT2, SLIT3, SLMAP, SMAP1, SMCO4, SMIM3, SMOC1, SMOC2, SMPX, SMTN, SMYD1, SNCA, SNCAIP, SND1, SNORC, SNRPF, SNRPN, SNTB1, SNTG1, SNX18, SOAT1, SOCS5, SON, SORBS2, SORBS3, SORCS3, SORT1, SOX11, SOX5, SOX6, SP1, SP100, SP110, SP140L, SP3, SPACA6, SPARC, SPARCL1, SPATA1, SPC25, SPDYE5, SPECC1, SPEG, SPHKAP, SPOCK3, SPON1, SPON2, SPRY1, SPRY2, SPSB4, SPTAN1, SPTB, SPTBN4, SRA1, SREK1, SRGAP3, SRL, SRPK3, SRPX, SRRM3, SRRM4, SSBP2, SSBP3, SSC5D, SSH2, SSR1, ST3GAL4, ST6GAL1, ST6GAL2, ST6GALNAC5, ST8SIA1, ST8SIA2, ST8SIA4, STAG3, STAMBP, STAMBPL1, STAT6, STIL, STIMATE, STK17B, STK26, STK3, STK32B, STMN1, STMN2, STON2, STRBP, STRIP2, STRN, STS, STUM, STX2, STX5, STXBP5L, STXBP6, STYXL1, STYXL2, SUGCT, SULF1, SULT1A1, SUSD4, SVIL, SWT1, SYNE2, SYNJ2, SYNPO, SYT1, SYT14, SYT2, SYTL2, SYTL3, TAC1, TACC2, TACC3, TACR1, TACR3, TAF1, TAF8, TAGLN3, TANC1, TAOK3, TAPBP, TATDN1, TBC1D1, TBC1D8B, TBL1X, TBL1Y, TBL2, TBX1, TBX15, TBX18, TBX3, TCEA1, TCEAL3, TCF7L1, TCF7L2, TDP1, TEAD1, TEAD4, TEC, TECPR1, TEFM, TENM2, TENM4, TENT5A, TES, TFDP2, TFPI, TGFB3, TGFBR1, TGFBR2, TGFBR3, THBS1, THBS2, THRB, THSD4, TIAM1, TIGD7, TIMP1, TIPIN, TLL1, TM6SF1, TMBIM4, TMCC3, TMED3, TMED5, TMED8, TMEFF1, TMEFF2, TMEM100, TMEM106A, TMEM114, TMEM116, TMEM117, TMEM131L, TMEM132A, TMEM132B, TMEM132C, TMEM132D, TMEM134, TMEM170B, TMEM176B, TMEM184C, TMEM196, TMEM214, TMEM259, TMEM26, TMEM263, TMEM38A, TMEM38B, TMEM44, TMEM45A, TMEM47, TMEM63A, TMEM87A, TMEM87B, TMPRSS11A, TMTC1, TMTC4, TMUB2, TNC, TNFRSF10B, TNFRSF21, TNFRSF25, TNIK, TNN, TNNI1, TNNT1, TNNT2, TNNT3, TNPO2, TNPO3, TNS1, TNS3, TNXB, TOGARAM1, TOMM70, TOP2A, TOX, TOX3, TP53I3, TP63, TPCN1, TPD52, TPD52L1, TPI1, TPM1, TPM4, TPP2, TPR, TPX2, TRABD2B, TRAF4, TRAFD1, TRAK1, TRAP1, TRDN, TREH, TRIM26, TRIM33, TRIM36, TRIM38, TRIM52, TRIM54, TRIM55, TRIM72, TRIO, TRIQK, TRIT1, TRMT10B, TRMT9B, TRPC4, TRPM3, TRPS1, TRUB1, TSBP1, TSEN54, TSHZ1, TSHZ2, TSLIG3A, TSPAN11, TSPAN12, TSPAN4, TSPAN7, TSPAN9, TSTD3P, TTLL7, TTN, TTYH2, TUBA1A, TUBB2B, TUBB6, TUBD1, TUT7, TVP23A, TWIST2, TXNDC16, TXNIP, TXNRD1, UBA52, UBASH3B, UBB, UBE2E2, UBE2G2, UBE3A, UBL3, UBXN2B, UCHL1, UCHL3, UEVLD, UFL1, UNC13C, UNC45B, UNC5B, UNC5C, UNC5D, UNC79, UQCRB, USO1, USP3, USP4, USP5, USP53, VANGL2, VAT1L, VCAN, VCL, VEGFA, VEGFC, VEPH1, VEZT, VGLL2, VGLL3, VPS29, VPS39, VSIG10L2, VWCE, VWDE, WASF1, WDFY1, WDFY2, WDR17, WDR35, WDR44, WDSUB1, WEE1, WIPF1, WIPF3, WNK2, WNT5A, WSCD1, WWC1, WWC2, WWP2, WWTR1, XIRP2, XKR4, XKR6, XPA, XPO4, XPO6, XRCC5, YAF2, YAP1, YARS1, YJU2B, YPEL1, ZBTB1, ZBTB18, ZBTB20, ZBTB37, ZBTB46, ZBTB48, ZC3H6, ZCCHC24, ZCCHC7, ZCWPW1, ZDHHC14, ZDHHC17, ZDHHC9, ZEB1, ZEB2, ZFHX3, ZGRF1, ZIC1, ZIC4, ZMAT4, ZMIZ1, ZMYM1, ZNF106, ZNF138, ZNF154, ZNF32, ZNF33B, ZNF385B, ZNF385D, ZNF397, ZNF423, ZNF440, ZNF449, ZNF516, ZNF536, ZNF559, ZNF565, ZNF608, ZNF618, ZNF621, ZNF626, ZNF682, ZNF69, ZNF704, ZNF714, ZNF766, ZNF804A, ZNF804B, ZNF808, ZNF814, ZNF93, ZNG1B, ZNRF1, ZNRF2, ZNRF3, ZSCAN18, ZSWIM6, ZZEF1
